Paper: PMC2657003 (part 1 of 3)
Gene lists read by software from the paper's tables and supplementary files (Rummagene). Names were converted to human gene symbols, whatever the organism studied; row order is not kept.

Column: pgen.1000414.s004.xls-correlation_path_July_2007_csv-gene1
Caption: A list of the binary pairs with significant age-dependent transcriptional co-regulation is shown in **Table S4**  Correlation in expression changes for genes encoding binary interactors.(0.41 MB XLS)  Click here for additional data file
Genes (156): ABCC5, ACO2, AKT1, AKT2, AKT3, AMT, AOX1, ARHGEF3, ATP1A1, ATP1A2, ATP1A3, ATP5PB, ATP6V0A1, ATP6V0A4, ATP6V1H, BRD1, BRPF1, BRPF3, CADPS, CADPS2, CAT, CCDC22, CDK8, CERS2, CNGA3, CNN1, CNN3, COQ7, COX4I1, COX5B, CRISP2, CYC1, DPYD, DUSP10, DYNC2H1, EDEM1, EEF1A1, EEF1A2, EEF1G, EIF5A, EIF5A2, FABP3, FABP4, FABP5, FEZ1, FEZ2, FLNB, FLNC, GALE, GCN1, GHR, GLIPR1, GNA11, GNAI1, GNAI2, GNAI3, GNAO1, GNAQ, GNAZ, HDAC1, HDAC10, HDAC2, HDAC6, HK1, HK2, HSPA9, IDH1, IDH3A, IFT122, IFT172, IFT57, IGF1R, ILK, INSR, INSRR, KIF17, LDB3, LRP10, MAP2K7, MOCS3, MPHOSPH8, MRPL47, MSRA, MTOR, NDUFB7, NDUFS8, NET1, NR1H2, NUP98, OPA1, PAPSS1, PAPSS2, PARVA, PARVB, PCMT1, PCYT1A, PCYT1B, PDLIM5, PDPK1, PHLPP1, PI16, PI4KB, PIK3CB, PLEKHH1, PMP2, PRKACA, PRKAG1, PRKAG2, RAB10, RANBP10, RANBP9, RASGEF1B, RBBP5, RBPMS, RFX1, RFX2, RFX3, RHD, RPL31, RPL6, RPS25, RPS6KB1, RRAGA, RRAGD, RRP8, SGK1, SGK3, SH3RF1, SH3RF2, SHC1, SIRT1, SLC13A1, SLC13A3, SLC25A3, SLC25A32, SOD1, SOD2, ST7, STX1A, STX1B, SUPT4H1, SYNJ1, SYNJ2, TAGLN, TAGLN2, TAGLN3, TIAL1, TPR, TRIM9, TUB, TULP3, UCHL5, UGP2, UNC13B, UQCRFS1, XDH

Column: pgen.1000414.s004.xls-correlation_path_July_2007_csv-gene2
Genes (1763): A2M, AASS, ABCE1, ABLIM1, ABLIM2, ABR, ABRAXAS2, ACAA2, ACADM, ACADVL, ACAP2, ACAP3, ACAT1, ACKR3, ACLY, ACOX2, ACP5, ACSL3, ACSL6, ACTA2, ACTG1, ACTN2, ACTN4, ACTR10, ADAM15, ADAM23, ADAR, ADD1, ADD3, ADGRL1, ADGRL2, ADGRL3, ADRM1, AFDN, AFF2, AGAP2, AGAP3, AGAP4, AHCTF1, AHCYL1, AHR, AKAP1, AKAP12, AKAP13, AKAP5, AKAP9, ALAS1, ALB, ALDH3A2, ALDH6A1, ALDOB, ALDOC, ALG3, ANGPTL2, ANK2, ANK3, ANKRA2, ANKRD1, ANKRD11, ANKRD12, ANKRD17, ANKRD26, ANKRD6, ANKS1A, ANLN, ANP32A, ANP32B, ANP32E, ANXA1, ANXA2, ANXA6, AP1G1, AP2B1, AP3D1, APBA1, APBA2, APBB3, APC, APH1B, API5, APLP1, APLP2, APOB, APOBR, APOE, APOL1, APOL2, APOL6, APP, APPL1, APPL2, ARAP3, ARCN1, ARF1, ARF3, ARFGAP2, ARFIP1, ARHGAP21, ARHGAP32, ARHGAP35, ARHGDIA, ARHGEF1, ARHGEF10, ARHGEF11, ARHGEF12, ARHGEF18, ARID1A, ARMC10, ARNT, ARNT2, ARRB2, ASAP2, ASB1, ASH1L, ASPH, ATF4, ATG4B, ATIC, ATM, ATN1, ATP1A2, ATP1A3, ATP1B1, ATP1B2, ATP2A2, ATP2B2, ATP5F1A, ATP5F1B, ATP5IF1, ATP5PD, ATP5PF, ATP6V0C, ATP6V1E1, ATP8B1, ATRN, ATRX, ATXN1, ATXN2L, ATXN3, AUTS2, AXIN2, AZGP1, B2M, B3GAT3, BAG1, BAG3, BAG6, BAIAP2, BASP1, BAZ1B, BAZ2A, BBS2, BCAS1, BCAS2, BCCIP, BCL2L1, BCL7B, BCOR, BDH2, BDP1, BECN1, BEX3, BFSP1, BHLHE40, BICD1, BICD2, BICRAL, BIK, BIN1, BIRC3, BLM, BLNK, BLTP1, BMPR1A, BOC, BPTF, BRD10, BRD4, BRI3, BSN, BTF3, C1QBP, C1S, C3, C4A, C5AR1, C8orf34, CA11, CAB39, CABLES1, CABYR, CACNA1A, CADM1, CADM3, CADPS, CALCOCO2, CALD1, CALM1, CALM2, CALR, CAMK1G, CAMK2A, CAMK2G, CAMLG, CAMSAP1, CAMTA1, CAP1, CAPG, CAPNS1, CAPZA1, CASC3, CASP8, CASP8AP2, CASQ1, CAST, CAT, CAVIN1, CAVIN2, CBX1, CCDC191, CCDC7, CCDC88C, CCDC9, CCN1, CCNDBP1, CCNG1, CCNG2, CCNI, CCNT2, CCPG1, CCSER2, CCT2, CCT4, CCT7, CD248, CD55, CDC14B, CDC42BPA, CDH13, CDH5, CDK11B, CDK12, CDK16, CDK18, CDK20, CDK5R2, CDK9, CDKN3, CDR2, CDYL, CEACAM1, CEBPZ, CELF3, CELSR2, CENPF, CEP170, CEP170B, CEP350, CEP68, CGGBP1, CGN, CHAF1B, CHD1, CHD1L, CHD2, CHD4, CHD5, CHD6, CHD8, CHEK2, CHERP, CHGA, CHGB, CHMP2A, CHN2, CHSY1, CIPC, CKAP4, CKB, CLASP2, CLCN6, CLDN3, CLDN4, CLIP1, CLIP2, CLIP3, CLMN, CLOCK, CLPB, CLPTM1, CLSTN1, CLSTN3, CLTA, CLTC, CLU, CMYA5, CNBP, CNOT12, CNOT2, CNOT3, CNOT4, CNTN2, CNTROB, COBL, COG3, COG4, COL11A2, COL12A1, COL14A1, COL1A1, COL1A2, COL27A1, COL3A1, COL4A1, COL5A1, COL5A3, COL6A2, COL6A3, COL7A1, COLEC12, COPB1, COPS3, COPS4, COPS5, COX7A2L, CPAP, CPE, CPEB2, CPSF1, CPXM1, CR1, CREBBP, CRIM1, CRIP2, CRMP1, CRTC1, CRYAB, CS, CSDE1, CSE1L, CSH1, CSH2, CSMD1, CSMD2, CSRP2, CTBS, CTIF, CTNNA1, CTNNA2, CTNNA3, CTNNB1, CTNNBIP1, CTNNBL1, CTNND2, CTSA, CTSB, CTSC, CTSD, CTSZ, CTTNBP2, CUBN, CUL3, CWF19L2, CYP46A1, DAAM2, DAB2, DAB2IP, DAG1, DARS1, DAZAP2, DCHS1, DCLK1, DCTN3, DCTN4, DCTN6, DDX10, DDX17, DDX18, DDX19B, DDX21, DDX24, DDX27, DDX3Y, DDX42, DDX5, DENND1C, DENND4A, DENR, DEPDC1B, DES, DGKZ, DHCR24, DHX30, DHX9, DICER1, DIXDC1, DKK3, DLD, DLG1, DLG2, DLG3, DLG4, DLGAP4, DLST, DMD, DMKN, DMTF1, DNAH11, DNAJA1, DNAJA2, DNAJB1, DNAJB11, DNAJB5, DNAJB6, DNAJC15, DNAJC6, DNAJC7, DNAJC8, DNER, DNM2, DOCK1, DOCK3, DOCK6, DOCK7, DPYSL2, DPYSL3, DRAP1, DSC2, DSEL, DSG2, DSP, DTX2, DUSP11, DUSP6, DUSP7, DVL3, DYNC1I2, DYRK1A, DZIP1, E2F4, EBI3, ECI2, ECM1, ECPAS, EEF1B2, EEF1D, EEF2, EEFSEC, EFEMP1, EHBP1, EHD1, EIF2AK2, EIF2B5, EIF2S2, EIF3A, EIF3B, EIF3C, EIF3G, EIF3H, EIF3L, EIF4B, EIF4G2, EIF4G3, EIF5B, ELAC2, ELF1, ELMO2, ELP1, ELP4, EMC2, EMILIN1, EMP2, ENAH, ENC1, ENG, ENO1, ENO2, EP400, EPAS1, EPB41L2, EPB41L3, EPHB4, EPN1, EPN2, EPS15, EPS8, EPS8L2, ERBIN, ERC1, ERMN, ESRRB, ETAA1, ETNK1, ETS2, ETV6, EWSR1, EXOC4, EXOC5, EXOC6, EXOC7, EXPH5, F13A1, FAABTP, FAM13C, FAM3C, FAM53B, FANCM, FASN, FBLIM1, FBLN5, FBN1, FBXL5, FBXO7, FCGBP, FDFT1, FDPS, FEZ1, FGA, FGB, FHL3, FHL5, FILIP1, FKBP15, FKBP2, FKBP5, FLI1, FLII, FLNB, FLNC, FLOT1, FLOT2, FMN2, FMNL2, FMR1, FNBP1, FNBP1L, FNBP4, FOCAD, FOSB, FRMD4B, FTL, FUBP3, FUNDC2, FUS, FXR1, FXR2, FYCO1, FZD1, FZR1, GAB2, GABARAP, GABRA1, GABRD, GAD1, GALNT5, GAP43, GAPDH, GAR1, GARRE1, GAS7, GATA3, GATM, GBA2, GCC1, GCC2, GCSH, GDI1, GFAP, GGA2, GGA3, GHITM, GIGYF1, GIGYF2, GIPC2, GIT1, GKAP1, GLOD4, GLRX3, GLUL, GLYCTK, GNAO1, GNAS, GNB5, GOLGA2, GOLGA3, GOLGA4, GOLGB1, GOLIM4, GORASP2, GOSR1, GOT2, GP5, GPBP1L1, GPI, GPM6B, GPR155, GPR37L1, GPS1, GPS2, GPSM1, GPSM2, GPSM3, GPX1, GPX3, GRB2, GRIK5, GRIN1, GRINA, GRIPAP1, GRK4, GRN, GRSF1, GSN, GSPT1, GSTP1, GTF2E1, GTF2I, GTF3C1, H1-0, H3-3A, HADHB, HARS1, HAX1, HBA2, HCFC1, HCLS1, HDAC9, HDGFL3, HDLBP, HECA, HECTD1, HECW1, HECW2, HERC1, HERPUD1, HGS, HIPK1, HIPK2, HIPK3, HIVEP1, HIVEP2, HLA-A, HLA-B, HLA-C, HLA-DRA, HLA-DRB1, HLA-E, HMGB2, HMGN3, HMGXB4, HNRNPA1, HNRNPA2B1, HNRNPC, HNRNPD, HNRNPDL, HNRNPF, HNRNPK, HNRNPL, HNRNPM, HNRNPR, HNRNPU, HNRNPUL1, HPCAL4, HPRT1, HSD17B12, HSF2BP, HSP90AB1, HSPA1A, HSPA1B, HSPA2, HSPA4, HSPA4L, HSPA5, HSPA8, HSPB1, HSPB2, HSPD1, HSPG2, HSPH1, HTATSF1, HYAL3, HYOU1, HYPK, IARS1, ICAM5, IDI1, IFRD1, IGFBP5, IK, IL13RA1, IL17RE, IL32, IL4R, IMMT, ING4, IPO5, IPO7, IQGAP1, IQGAP2, IRAK1, ISG15, ISL1, ITGA1, ITGA2, ITGA5, ITGA6, ITGAE, ITGAL, ITGB1, ITGB4, ITGB8, ITM2A, ITM2B, ITPKB, ITPRID2, ITSN1, ITSN2, IYD, JAG1, JAM2, JCAD, JCHAIN, JMY, KANK1, KANK2, KAT5, KAT6A, KAT6B, KAT7, KATNIP, KCNIP3, KCNJ15, KCNJ16, KDM4C, KDM6A, KHDC4, KHSRP, KIAA0513, KIAA0930, KIAA1217, KIAA1328, KIF17, KIF1A, KIF1B, KIF1C, KIF21A, KIF3B, KIF5A, KIF5C, KIFAP3, KIFC2, KIRREL3, KLC1, KLF10, KLF4, KLHDC2, KLHL2, KLHL24, KLHL28, KMT2A, KMT2C, KMT5B, KPNA1, KPNA2, KPNA3, KPNA4, KPNB1, KRR1, KRT15, KRT18, KRT20, KRT8, KTN1, LAMA3, LAMA4, LAMB1, LAMB2, LAMB3, LAMC1, LAMC2, LAMP2, LAMTOR3, LAP3, LAPTM4A, LAPTM5, LARS1, LASP1, LDLR, LENG8, LGALS3, LGALS4, LGTN, LIG1, LIMS1, LIMS2, LIN9, LMAN1, LMNA, LMNB1, LMO4, LNX2, LPCAT3, LPIN2, LRP1, LRP1B, LRP2, LRP4, LRPAP1, LRPPRC, LRRC59, LRRFIP2, LSM8, LTBP1, LTBP3, LTBP4, LTF, LUC7L3, LZTS2, MAD1L1, MADD, MAEA, MAGEF1, MAGI3, MAL2, MAN1A1, MAP1A, MAP1B, MAP3K4, MAP3K5, MAP3K7, MAP4, MAP4K3, MAP4K4, MAP7, MAPK14, MAPK6, MAPK8IP2, MAPK8IP3, MAPKAPK2, MARCHF6, MARK2, MARK3, MAST2, MAT2B, MATN2, MATR3, MBD3, MBD5, MBP, MCAM, MCM2, MCM3, MCRS1, MDC1, MDM2, MDN1, ME2, MED1, MED14, MED19, MED28, MEF2A, MEGF8, MEIS1, METAP2, MGAT4B, MGRN1, MIB1, MICAL1, MICALL1, MIEF2, MIER1, MITF, MKI67, MKRN1, MLF1, MLLT11, MMP1, MMP8, MMRN2, MOG, MORF4L2, MORN2, MPHOSPH9, MPZL1, MRPL47, MRPL57, MRPS14, MRPS15, MRPS27, MRTFB, MS4A12, MS4A6A, MSANTD4, MSH3, MSH6, MSN, MT-CO2, MT-ND1, MT-ND5, MT-ND6, MT2A, MT3, MTA2, MTF1, MTHFD1, MTHFR, MTRF1, MTRF1L, MTX2, MUC1, MUC13, MUC2, MUC4, MUC5B, MVP, MYB, MYBL2, MYBPC1, MYC, MYH1, MYH10, MYH11, MYH14, MYH2, MYH7, MYH7B, MYH9, MYLK, MYO10, MYO18A, MYO1D, MYO3A, MYO5A, MYT1L, NACA, NAIP, NAMPT, NAP1L1, NAP1L4, NAPA, NAPB, NAPG, NASP, NAV1, NCAM2, NCK1, NCK2, NCKAP1, NCOA3, NCOA4, NCOA6, NCOA7, NCOR1, NCOR2, NDFIP1, NDRG2, NDST2, NDUFS1, NDUFS5, NDUFS8, NECAB1, NEFL, NEFM, NELFB, NELL1, NELL2, NEMF, NEXN, NF2, NFATC1, NFATC3, NFE2L1, NFE2L3, NFIA, NFIX, NFKB1, NFX1, NID1, NIN, NKTR, NLGN2, NMI, NMT2, NOB1, NONO, NOP53, NOTCH1, NOTCH2, NOTCH3, NPAT, NPM1, NPM3, NR2C1, NRAP, NRBP1, NRCAM, NRDC, NRP1, NRXN1, NRXN2, NT5DC1, NUCB1, NUCB2, NUCLEOLIN, NUDCD1, NUDT12, NUMA1, NUMBL, NUP133, NUP153, NUP155, NUP214, NUP58, NUP62, NUP98, OAZ1, OBSCN, OCIAD1, OCLN, OGA, OGFR, OGT, OLFM1, OLIG2, OPTN, OS9, OSBP, OSBPL11, OSBPL2, OSTF1, OTUB1, OXCT1, OXR1, P4HA1, P4HB, PA2G4, PABPC1, PACS1, PACSIN1, PACSIN2, PAIP1, PAK2, PALM2AKAP2, PALS1, PANX2, PAPPA, PARD3, PARP4, PASK, PATJ, PBRM1, PBX1, PBXIP1, PCBP1, PCBP2, PCDH1, PCDHGC5, PCF11, PCM1, PCYT1A, PCYT1B, PDCD11, PDCD4, PDCD6IP, PDE4B, PDHA1, PDIA3, PDIA6, PDK2, PDZD8, PEA15, PEG3, PER1, PERP, PEX5, PFAS, PFN1, PHC3, PHF12, PHF14, PHF2, PHF20L1, PHLDB1, PHLDB2, PIAS1, PICALM, PICK1, PIGR, PIK3C2A, PIK3C2B, PIK3C3, PIK3R1, PIN1, PIP, PISD, PITHD1, PKD1, PKD1L2, PKD2, PKM, PKN2, PKP1, PKP2, PLAGL1, PLCB1, PLCB3, PLCG1, PLEKHA6, PLEKHB1, PLEKHB2, PLEKHG3, PLEKHH1, PLEKHO1, PLIN1, PLOD3, PLPP3, PLS3, PLXNB1, PML, PMP22, PNLIP, PNN, POGZ, POLD2, POLE3, POLR2A, POM121, POU2F1, POU2F2, PPFIA1, PPFIA2, PPFIA4, PPIB, PPIG, PPL, PPM1F, PPP1CB, PPP1CC, PPP1R10, PPP1R12B, PPP1R13B, PPP1R16B, PPP1R3F, PPP1R7, PPP1R9A, PPP1R9B, PPP2R3A, PPP4R1, PPP5C, PPP6R1, PRDM15, PRDM2, PRDX3, PRDX5, PREP, PRICKLE1, PRICKLE2, PRKAB1, PRKAR1A, PRKAR2A, PRKCSH, PRKDC, PRMT3, PRNP, PRPF8, PRR12, PRRC2A, PRRC2C, PRSS3, PSAP, PSAT1, PSD, PSMA3, PSMA5, PSMC1, PSMC6, PSMD1, PSMD12, PSMD13, PSMD2, PSMD4, PSME3, PSME3IP1, PTGES2, PTK2, PTK7, PTMA, PTN, PTPN11, PTPN12, PTPN13, PTPN23, PTPRA, PTPRF, PTPRJ, PTPRN, PTPRN2, PTPRS, PTPRZ1, PTTG1, PUF60, PUM1, PUM2, PXK, PYCR2, PYGB, RAB11FIP4, RAB1A, RAB22A, RAB2A, RAB36, RAB3A, RAB6B, RABEP1, RAC1, RACK1, RAD21, RAD23B, RAD50, RALBP1, RANBP1, RANBP10, RANBP2, RANBP6, RANBP9, RAPGEF4, RAPGEF5, RASA1, RASGRF1, RASGRP2, RB1, RBBP6, RBFOX1, RBM10, RBM3, RBM39, RBM5, RBM8A, RBPJL, RCAN2, RCN1, RCN3, RDX, RELT, REPS2, RGL2, RGPD8, RGS3, RGS6, RIF1, RIN1, RIOK2, RIPK1, RLF, RLIM, RNASE1, RND3, RNF10, RNF111, RNF13, RNF144B, RNF19A, RNF2, RNF4, RNF40, RNF6, RNF7, RNPS1, RO60, ROCK1, ROCK2, RORA, RPA2, RPEL1, RPH3A, RPL10, RPL12, RPL14, RPL15, RPL17, RPL19, RPL22, RPL23, RPL23A, RPL28, RPL3, RPL31, RPL32, RPL35, RPL36A, RPL37A, RPL5, RPL6, RPL7A, RPL9, RPN2, RPS15, RPS15A, RPS17, RPS19, RPS2, RPS21, RPS23, RPS27, RPS27A, RPS3, RPS3A, RPS6, RPS7, RPS9, RPSA, RRBP1, RSPH3, RTF1, RTKN2, RTL8C, RTN1, RTN3, RYBP, RYR2, S100A10, SAFB, SAFB2, SAMD4A, SAMHD1, SAP18, SART1, SART3, SASH1, SATB1, SBDS, SCAF8, SCAMP1, SCAMP4, SCD, SCG2, SCG3, SCN1B, SCOC, SCRIB, SCRT1, SDC2, SDCBP, SDCBP2, SDCCAG8, SDK1, SEC13, SEC23B, SEC23IP, SEC24B, SEC24C, SEC31A, SEC62, SECTM1, SEL1L, SEMA6A, SEPHS1, SEPTIN2, SEPTIN4, SERBP1, SERINC2, SERINC3, SERPINB6, SERPINE2, SESTD1, SETD2, SETDB1, SEZ6L, SF3A1, SF3A3, SF3B2, SF3B3, SFN, SFPQ, SGCE, SGK3, SGTA, SH3BP2, SH3BP4, SH3BP5, SH3GLB1, SH3KBP1, SH3RF1, SHANK3, SHC1, SHISA5, SHMT2, SHROOM2, SIN3A, SIPA1, SIPA1L1, SIPA1L2, SIRPA, SIRT3, SKIC3, SLA, SLC11A2, SLC16A4, SLC1A3, SLC20A2, SLC25A1, SLC25A32, SLC25A6, SLC26A3, SLC27A2, SLC37A2, SLC4A10, SLC4A1AP, SLC8A1, SLCO4C1, SLIT1, SLIT3, SLMAP, SLU7, SMAD1, SMARCA1, SMARCA2, SMARCA5, SMARCC2, SMARCD3, SMARCE1, SMC2, SMC3, SMC4, SMC6, SMCR8, SMPD1, SMPDL3A, SMYD3, SNAP25, SNAP29, SNCA, SNCG, SND1, SNPH, SNRNP200, SNRNP70, SNRPA, SNW1, SNX1, SNX13, SNX5, SNX9, SOCS3, SON, SORBS1, SORBS2, SORBS3, SP1, SPAG5, SPAG9, SPARC, SPARCL1, SPATA7, SPECC1, SPOCK1, SPOCK3, SPP1, SPPL2A, SPRED1, SPRED2, SPRY2, SPTB, SPTBN4, SPTLC1, SPTLC2, SQOR, SQSTM1, SRC, SREBF2, SREK1, SRF, SRGAP2, SRP14, SRP54, SRP72, SRPK2, SRPRA, SRPRB, SRRM2, SRRT, SRSF1, SRSF11, SRSF2, SS18, SSH2, SSNA1, SSR2, ST13, ST14, STARD9, STAT4, STAT6, STAU1, STIP1, STK10, STK11, STK26, STK4, STMN4, STOML2, STON2, STRN3, STRN4, STX16, STX17, STX1A, STX1B, STX5, SUCLG2, SULF2, SUMO2, SUPT20H, SV2A, SVIL, SYAP1, SYNCRIP, SYNE2, SYNM, SYNPO, SYNPO2, SYP, SYT1, SYTL2, SYVN1, TAB2, TAC1, TADA3, TAF15, TAF7, TAGLN2, TALDO1, TAOK3, TAX1BP1, TBC1D3, TBCA, TBX2, TBX3, TCERG1, TCF21, TCIRG1, TDG, TDO2, TDRKH, TEKT3, TERF1, TERF2, TERF2IP, TES, TF, TFAM, TFE3, TFEB, TFIP11, TGFB1I1, TGM4, THBS1, THRA, THRAP3, THRB, TIAL1, TIAM1, TIMM44, TIMP3, TINAGL1, TINF2, TJP1, TJP2, TKT, TLK1, TLN1, TLN2, TM9SF2, TM9SF3, TMBIM4, TMEM120A, TMX1, TNC, TNFAIP8, TNIP2, TNKS, TNKS2, TNPO1, TNPO2, TNRC6A, TNS1, TOB1, TOLLIP, TOP2B, TP53BP2, TPI1, TPM1, TPM2, TPM3, TPM4, TPR, TPT1, TRA2B, TRAF6, TRAK1, TRAK2, TRAP1, TRAPPC4, TRIM14, TRIM16, TRIM23, TRIM28, TRIM3, TRIM44, TRIM45, TRIM50, TRIM9, TRIO, TRIP10, TRIP11, TRIP12, TRIP13, TRIP4, TRIP6, TRMT112, TRPM1, TSC2, TSHZ1, TSPAN7, TSPYL4, TTC1, TTC14, TTC3, TTN, TTR, TUBA1C, TUBA8, TUBB, TULP4, TWF1, TXN, TXNIP, TXNL1, U2AF2, U2SURP, UACA, UAP1, UBA2, UBA52, UBB, UBE2D2, UBE2D3, UBE2E1, UBE2I, UBE2K, UBE2Q1, UBOX5, UBP1, UBR4, UBTF, UBXN6, UGGT1, UIMC1, UMOD, UNC5B, UPF2, UPF3A, UPF3B, UQCRB, URGCP, USF2, USO1, USP11, USP22, USP5, UTP14C, UTP3, UTRN, UVRAG, VAMP2, VAPB, VAV2, VCAN, VCL, VCP, VIM, VPS13C, VPS35, VPS39, VTI1A, VWA8, VWF, WAC, WAPL, WARS1, WASF3, WASHC4, WBP2, WDR33, WFS1, WIPF1, WNK1, WNK2, WNK4, WSB1, WWC1, XAB2, XPO6, XPOT, YAP1, YKT6, YME1L1, YTHDF2, YWHAB, YWHAE, YWHAG, YWHAQ, ZBTB4, ZBTB5, ZC3H13, ZC3H3, ZCCHC14, ZCCHC2, ZDHHC8, ZFHX3, ZFHX4, ZFP36, ZFP36L1, ZFP36L2, ZFR, ZHX1, ZMAT3, ZMIZ1, ZMYM2, ZMYM4, ZMYM6, ZNF106, ZNF135, ZNF141, ZNF148, ZNF165, ZNF189, ZNF20, ZNF222, ZNF226, ZNF234, ZNF236, ZNF24, ZNF248, ZNF253, ZNF254, ZNF28, ZNF292, ZNF354C, ZNF398, ZNF410, ZNF526, ZNF532, ZNF587, ZNF593, ZNF597, ZNF655, ZNF91, ZPR1, ZSWIM8, ZWINT, ZYX

Column: pgen.1000414.s001.xls-Human_Homologs-Unnamed_2
Caption: these homologs are represented in the Core Network of the Prolexys protein interaction database (**Table S1**)  Invertebrate longevity genes and human homologs.(0.11 MB XLS)  Click here for additional data file
Genes (236): ABCC11, ABCC12, ABCC5, ACO2, AKT1, AKT2, AKT3, AMT, AOX1, ARHGEF3, ATP1A1, ATP1A2, ATP1A3, ATP1A4, ATP5MG, ATP5PB, ATP6V0A1, ATP6V0A4, ATP6V1H, BRD1, BRPF1, BRPF3, CADPS, CADPS2, CAT, CCDC22, CDC6, CDK8, CEBPA, CERS2, CERS3, CERS4, CERS5, CERS6, CNGA1, CNGA2, CNGA3, CNN1, CNN2, CNN3, COQ7, COX4I1, COX4I2, COX5B, CRISP1, CRISP2, CRISP3, CYC1, DNASE2B, DPYD, DUSP10, DYNC2H1, EDEM1, EEF1A1, EEF1A2, EEF1G, EIF2A, EIF5A, EIF5A2, FABP3, FABP4, FABP5, FABP7, FEZ1, FEZ2, FLNA, FLNB, FLNC, GALE, GCK, GCN1, GHR, GHRHR, GLIPR1, GNA11, GNA14, GNAI1, GNAI2, GNAI3, GNAO1, GNAQ, GNAT1, GNAT2, GNAZ, HDAC1, HDAC10, HDAC2, HDAC6, HK1, HK2, HK3, HKDC1, HORMAD2, HSD17B14, HSPA9, IDH1, IDH3A, IFT122, IFT172, IFT57, IFT88, IGF1R, ILK, INSR, INSRR, KIF17, KRAS, LARS2, LDB3, LRP10, LRP3, MAP2K7, MECR, MOCS3, MPHOSPH8, MRPL47, MSRA, MTOR, NDUFB7, NDUFS8, NET1, NR1H2, NR1H3, NUP98, OPA1, OVOL1, OVOL2, PAPSS1, PAPSS2, PARVA, PARVB, PCMT1, PCSK2, PCYT1A, PCYT1B, PDLIM5, PDPK1, PHLPP1, PI16, PI4KB, PIK3CA, PIK3CB, PIK3CD, PIK3CG, PLAU, PLEKHH1, PMP2, POU1F1, POU2F3, PRKACA, PRKACB, PRKACG, PRKAG1, PRKAG2, PRKAG3, PRKG1, PRKX, PROP1, PTCHD3, RAB10, RABEPK, RANBP10, RANBP9, RASGEF1A, RASGEF1B, RASGEF1C, RBBP5, RBPMS, RFX1, RFX2, RFX3, RHAG, RHBG, RHCE, RHCG, RHD, RNF5, RPL31, RPL6, RPS25, RPS6KB1, RRAGA, RRAGB, RRAGC, RRAGD, RRAS, RRAS2, RRP8, SFT2D3, SGK1, SGK2, SGK3, SH3RF1, SH3RF2, SHC1, SIRT1, SLC13A1, SLC13A2, SLC13A3, SLC13A4, SLC13A5, SLC25A3, SLC25A32, SLC7A4, SOD1, SOD2, ST7, STX1A, STX1B, SUPT4H1, SYNJ1, SYNJ2, TAGLN, TAGLN2, TAGLN3, TERT, TIAL1, TP53, TP63, TP73, TPR, TRIM67, TRIM9, TRIT1, TUB, TULP1, TULP3, UCHL5, UGP2, UNC13A, UNC13B, UQCRFS1, VEPH1, VMO1, XDH, ZNF622

Column: pgen.1000414.s001.xls-Human_Homologs-Human_Homologs
Genes (18): AGPAT5, CCDC22, IFT140, IFT80, KRAS, LARP1, LARP1B, LRP12, MECR, PDLIM5, PHLPP2, PLEKHH2, PTCHD3, SCYL2, SLC25A32, TAGLN3, TELO2, VMO1

Column: pgen.1000414.s005.xls-Y2H_SEARCH_INFO-Unnamed_6
Caption: and prey cDNA libraries were made using poly(A)+ RNA prepared from human tissues (see **Table S5**)  Yeast 2-hybrid screening data.(11.69 MB XLS)  Click here for additional data file
Genes (1241): A2M, ABCC5, ABCE1, ABLIM2, ABR, ACADM, ACADVL, ACAP2, ACAP3, ACAT1, ACIN1, ACLY, ACO2, ACP5, ACSL3, ACSL6, ACTA2, ACTG1, ACTN4, ACTR10, ADAM23, ADAR, ADD1, ADD3, ADGRL1, ADGRL2, AFF2, AGAP2, AGAP3, AGAP4, AHCTF1, AHCYL1, AHR, AKAP1, AKT1, AKT2, AKT3, ALAS1, ALDOB, AMPD2, ANGPTL2, ANK2, ANK3, ANKIB1, ANKRA2, ANKRD1, ANKRD11, ANKRD12, ANKRD26, ANKS1A, ANLN, ANP32E, ANXA1, ANXA2, ANXA6, AOX1, AP1G1, AP2B1, APBA2, APBB3, APC2, APH1B, APOBR, APOL1, APPL1, ARAP3, ARCN1, ARF1, ARFIP1, ARHGAP23, ARHGDIA, ARHGEF10, ARHGEF11, ARHGEF3, ARID1A, ARL1, ARMC10, ARNT, ASAP2, ASB1, ASH1L, ATF4, ATG4B, ATM, ATP1A1, ATP1A2, ATP1A3, ATP1B1, ATP1B2, ATP2A2, ATP2B2, ATP5F1B, ATP5IF1, ATP5PB, ATP5PD, ATP6V0A1, ATP6V0A4, ATP6V0C, ATP6V1H, ATP8B1, ATXN2L, ATXN3, AUTS2, AZGP1, B2M, B3GAT3, BAG3, BAIAP2, BAZ1B, BAZ2A, BBS2, BCAS2, BCCIP, BCL2L1, BCL7B, BDP1, BEX3, BEX4, BICD2, BIK, BIN1, BLM, BLNK, BLTP1, BOC, BPTF, BRD1, BRI3, BRPF1, BRWD3, C1QBP, C1S, C3, CAB39, CABLES1, CACNA1A, CADM1, CADM3, CADPS, CADPS2, CALD1, CALM1, CALR, CAMK1G, CAMK2A, CAMK2G, CAMSAP1, CAPG, CAPNS1, CAPZA1, CASC3, CASP8, CAT, CAVIN1, CAVIN2, CBX1, CCDC22, CCN1, CCNB1IP1, CCNDBP1, CCNG1, CCNG2, CCNI, CCNT2, CCPG1, CCSER2, CCT4, CD248, CD55, CDC14B, CDH13, CDH5, CDK11B, CDK16, CDK20, CDK8, CDK9, CDKN3, CDR2, CEACAM1, CELSR2, CENPF, CEP170, CEP170B, CEP350, CEP68, CERS2, CERS6, CGN, CHAF1B, CHD1, CHD2, CHD4, CHD5, CHD6, CHD8, CHEK2, CHERP, CHSY1, CKAP4, CLASP2, CLDN3, CLDN4, CLIP1, CLMN, CLPTM1, CLSTN1, CLSTN3, CLTA, CLTC, CLU, CNBP, CNN1, CNN3, CNOT12, CNOT2, CNOT3, CNOT4, CNTROB, COBL, COG3, COL11A2, COL14A1, COL1A1, COL1A2, COL3A1, COL5A1, COL5A3, COL6A3, COPS3, COPS4, COPS5, COX4I1, COX5B, CPAP, CPE, CPEB2, CPOX, CPSF1, CR1, CRB2, CREBBP, CRIM1, CRIP2, CRISP2, CRMP1, CS, CSDE1, CSE1L, CSH2, CSMD2, CTIF, CTNNA1, CTNNA3, CTNNB1, CTNNBIP1, CTNNBL1, CTSA, CTSC, CTSD, CTSZ, CTTNBP2, CUBN, CUL3, CWF19L2, CYC1, DAB2, DAB2IP, DAG1, DCLK1, DCTN4, DCTN6, DDX17, DDX19B, DDX21, DDX27, DDX3Y, DDX42, DDX5, DENND1C, DENND4A, DENR, DGKZ, DHX30, DHX9, DICER1, DLG3, DLGAP4, DMD, DMKN, DMTF1, DNAJB11, DNAJB5, DNAJC15, DNAJC6, DNER, DOCK3, DOCK7, DPYSL2, DPYSL3, DRAP1, DSC2, DSEL, DSG2, DSP, DUSP11, DUSP6, DUSP7, DVL3, DYNC2H1, DZIP1, E2F4, ECI2, ECPAS, EDEM1, EEF1A1, EEF1A2, EEF1B2, EEF1D, EEF1G, EEFSEC, EHD1, EIF2A, EIF2AK2, EIF2B5, EIF2S2, EIF3G, EIF3H, EIF3L, EIF4B, EIF4G2, EIF4G3, EIF5A, EIF5A2, EIF5B, ELF1, ELMO2, ELP4, EMILIN1, EMP2, ENAH, ENC1, ENG, ENO1, ENO2, EP400, EPAS1, EPB41L3, EPN1, EPN2, EPS15, ERLEC1, ESRRB, ETS2, ETV6, EWSR1, EXOC5, F13A1, FABP3, FABP4, FABP5, FAM13C, FAM3C, FAM53B, FASN, FBLIM1, FBLN5, FBN1, FBXO7, FCGBP, FDPS, FEZ1, FEZ2, FGA, FGB, FGD6, FKBP15, FKBP5, FLNB, FLNC, FLOT2, FMN2, FMR1, FNBP1, FNBP1L, FNBP4, FOSB, FOXJ2, FRMD4B, FTL, FTSJ3, FUBP3, FXR1, FXR2, FYCO1, FZD1, FZR1, GAB2, GABARAP, GABRD, GAD1, GADD45GIP1, GALE, GAP43, GARRE1, GATA3, GATM, GBA2, GCC2, GCN1, GCSH, GDI1, GGA2, GGA3, GHR, GIPC2, GIT1, GLUL, GLYCTK, GNA11, GNAI1, GNAI3, GNAO1, GNAQ, GNAS, GNAZ, GOLGA2, GOLGA3, GORASP2, GOT2, GP5, GPBP1L1, GPM6B, GPR155, GPS2, GPX1, GRIK5, GRIN1, GRIPAP1, GRN, GRSF1, GSPT1, GSTP1, GTF2E1, GTF2F1, GTF2I, GTF3C1, H1-0, H2AC20, H3-3A, HCFC1, HDAC1, HDAC10, HDAC2, HDAC6, HDAC9, HDLBP, HECA, HECTD1, HEG1, HERC1, HERC2, HIGD1A, HIVEP2, HK1, HK2, HLA-A, HLA-B, HLA-DRA, HLA-DRB1, HLA-E, HMGN3, HNRNPC, HNRNPDL, HNRNPK, HNRNPM, HNRNPU, HNRNPUL1, HPRT1, HSD17B12, HSF2BP, HSP90AB1, HSPA1A, HSPA1B, HSPA4, HSPA4L, HSPA5, HSPA8, HSPA9, HSPB1, HSPG2, HSPH1, HYAL3, IDH1, IDH3A, IDI1, IFRD1, IFT122, IFT57, IGF1R, IGFBP5, IK, IL13RA1, IL17RE, ILK, IMMT, INSR, IPO5, IPO7, IQGAP1, IQGAP2, IRAK1, ISG15, ITGA1, ITGA2, ITGAL, ITGB1, ITGB4, ITGB8, ITM2A, ITM2B, ITPKB, ITPRID2, ITSN1, ITSN2, IYD, JAG1, JAK1, JAM2, JCAD, KANK1, KANK2, KAT6A, KAT6B, KAT7, KCNIP3, KCNJ15, KCNJ16, KDM1A, KDM4C, KDM6A, KDM6B, KHSRP, KIAA0930, KIAA1217, KIAA1328, KIF17, KIF1B, KIF1C, KIF21A, KIF21B, KIF3B, KIF5C, KIFC2, KIRREL3, KLF4, KLHDC2, KLHL2, KLHL24, KMT2A, KMT2C, KPNA2, KPNA4, KPNB1, KRT15, KRT8, KTN1, LAMA4, LAMB1, LAMC1, LAMC2, LAMP2, LAMTOR3, LAPTM4A, LARS1, LDB3, LDLR, LENG8, LGALS4, LIG1, LMAN1, LNX2, LPIN2, LRP1, LRP1B, LRP2, LRP4, LRPPRC, LRRC59, LRRFIP2, LSM8, LTF, LUC7L2, MAD1L1, MADD, MAEA, MAGEF1, MAL2, MAN1A1, MAP1A, MAP2K7, MAP3K4, MAP3K7, MAP4, MAP4K3, MAPK14, MAPK6, MAPK8IP2, MARK3, MAST2, MAT2B, MATN2, MBD3, MCAM, MCM2, MCM3, MDC1, MDN1, MED1, MED19, MED25, MED28, MEF2A, MEGF8, MEIS1, METAP2, MGAT4B, MIEF2, MKI67, MKRN1, MLF1, MLLT11, MMP1, MMP8, MOCS3, MPHOSPH8, MRPL57, MRPS14, MRPS15, MS4A6A, MSANTD4, MSH3, MSH6, MSN, MT-ND1, MT-ND5, MTA2, MTF1, MTHFD1, MTOR, MTRF1, MUC1, MUC4, MVP, MYB, MYBPC1, MYC, MYCBP2, MYH9, MYO10, MYO18A, MYO3A, MYO5A, NACA, NAMPT, NAPA, NAPG, NASP, NAV1, NBPF12, NCOA6, NCOA7, NCOR1, NCOR2, NDST1, NDUFS1, NDUFS8, NEXN, NFATC1, NFATC3, NFE2L1, NFE2L3, NFIA, NFKB1, NIN, NKTR, NLGN2, NMI, NOB1, NONO, NOTCH1, NOTCH3, NPAT, NPM1, NR1H2, NR2C1, NRAP, NRBP1, NRDC, NRP1, NRXN1, NRXN2, NT5DC1, NUCB1, NUDCD1, NUDT12, NUMA1, NUP133, NUP155, NUP214, NUP62, NUP98, OAZ1, OBSCN, OCIAD1, OFD1, OGA, OGT, OPA1, OS9, OSBP, OSBPL2, OTUB1, OXCT1, P4HA1, P4HB, PABPC1, PACS1, PACSIN1, PAIP1, PALM2AKAP2, PAPPA, PAPSS1, PAPSS2, PARD3, PARVA, PARVB, PASK, PATJ, PBRM1, PBXIP1, PCBP1, PCDHGA12, PCDHGC5, PCF11, PCM1, PCMT1, PCYT1A, PDCD11, PDCD4, PDCD6IP, PDE4B, PDE4DIP, PDIA3, PDLIM5, PDZD8, PDZRN3, PEA15, PEG3, PER1, PERP, PFN1, PGD, PHC3, PHF14, PHF20L1, PHLDB1, PHLDB2, PHLPP1, PI16, PI4KB, PICK1, PIGR, PIK3C2A, PIK3C2B, PIK3C3, PIK3CB, PIK3R1, PIP, PITHD1, PKD1, PKN2, PLAGL1, PLCB3, PLCG1, PLEKHA6, PLEKHB1, PLEKHH1, PLIN1, PLOD3, PLPPR4, PLS3, PLXNB1, PMP2, PMP22, POGZ, POLE3, POM121, PPFIA2, PPIB, PPP1CB, PPP1CC, PPP1R10, PPP1R12B, PPP1R3F, PPP1R7, PPP1R9B, PPP4R1, PPP6R1, PRDM2, PRDX3, PRICKLE2, PRKAB1, PRKACA, PRKAG1, PRKAG2, PRKAR1A, PRKCSH, PRKX, PRMT3, PRNP, PRPF40A, PRPF8, PRR12, PRRC2C, PRSS3, PSD, PSMA5, PSMC1, PSMD1, PSMD13, PSMD2, PTGES2, PTK2, PTK7, PTPN12, PTPN13, PTPRA, PTPRF, PTPRJ, PTPRN, PTPRN2, PTPRS, PTPRZ1, PTTG1, PUF60, PUM1, PXK, PYGB, RAB10, RAB1A, RAB22A, RAB2A, RAB36, RAB3A, RAC1, RACK1, RAD21, RAD23B, RANBP1, RANBP10, RANBP6, RANBP9, RAPGEF2, RAPGEF4, RAPGEF5, RASA1, RASGEF1B, RBM10, RBM25, RBM3, RBM39, RBM8A, RCAN2, RCN1, RELT, RFX1, RHD, RHOA, RHOC, RHOF, RINT1, RIOK2, RLF, RND3, RNF10, RNF13, RNF144B, RNF19A, RNF6, RNF7, RO60, RORA, RPA2, RPEL1, RPH3A, RPL10, RPL12, RPL15, RPL17, RPL19, RPL22, RPL23, RPL23A, RPL28, RPL3, RPL31, RPL32, RPL36A, RPL37, RPL37A, RPL5, RPL6, RPL7, RPL7A, RPL8, RPN2, RPS17, RPS19, RPS2, RPS21, RPS25, RPS27A, RPS6, RPS7, RPS9, RPSA, RRAGA, RRAGD, RRBP1, RTKN2, RTL8C, SAFB, SAMD4A, SAMHD1, SAP18, SART1, SASH1, SCAF8, SCAMP1, SCD, SCG3, SCOC, SCRT1, SDCBP2, SDCCAG8, SEC13, SEC23B, SEC23IP, SEC24B, SEC24C, SEC31A, SEC62, SECTM1, SEL1L, SEMA6A, SEPTIN4, SERBP1, SERINC2, SERINC3, SETD2, SETDB1, SEZ6L, SF3A1, SF3B2, SF3B3, SFPQ, SGK1, SGK3, SH3BP2, SH3BP4, SH3KBP1, SH3PXD2A, SH3RF1, SHANK3, SHC1, SHROOM2, SIPA1, SIRPA, SIRT1, SIRT3, SLA, SLC11A2, SLC13A1, SLC13A3, SLC16A4, SLC1A3, SLC20A2, SLC25A3, SLC25A32, SLC25A6, SLC26A3, SLC27A2, SLC37A2, SLC8A2, SLCO4C1, SLIT1, SLIT3, SLMAP, SLU7, SMAD1, SMARCC2, SMARCE1, SMC3, SMC4, SMCR8, SMPD1, SMPDL3A, SMYD3, SNAP25, SNCA, SND1, SNPH, SNRNP200, SNRNP70, SNW1, SNX1, SNX13, SNX27, SNX5, SNX9, SOD1, SOD2, SON, SORBS1, SORBS2, SPAG17, SPAG5, SPAG9, SPATA7, SPECC1, SPIDR, SPOCK3, SPP1, SPPL2A, SPRED1, SPRED2, SPTLC2, SQOR, SQSTM1, SRC, SREBF2, SRF, SRP54, SRP72, SRPRA, SRRT, SRSF1, SRSF11, SSNA1, ST13, ST7, STARD9, STAT4, STAT6, STK11, STK26, STK4, STOML2, STON2, STRN4, STX16, STX1A, STX1B, SULF2, SUMO2, SUPT20H, SURF6, SUSD2, SVIL, SYAP1, SYNCRIP, SYNJ1, SYNJ2, SYNM, SYNPO, SYNPO2, SYP, SYT1, SYTL2, TAB2, TAC1, TAF7, TAGLN, TAGLN2, TAGLN3, TALDO1, TAOK3, TAX1BP1, TBX3, TCERG1, TDRKH, TEKT3, TENM2, TERF1, TERF2, TES, TFAM, THBS1, THRA, THRAP3, THRB, TIAL1, TIMM44, TIMP3, TKT, TLK1, TLN2, TM9SF2, TM9SF3, TMBIM4, TMX4, TNFAIP8, TNIK, TNKS2, TNPO1, TNS1, TOB1, TOLLIP, TOP2B, TPI1, TPR, TPT1, TRA2B, TRAF6, TRAK1, TRAK2, TRAPPC4, TRIM28, TRIM44, TRIM9, TRIP10, TRIP11, TRIP13, TRIP4, TRIP6, TRMT112, TRPM1, TSHZ1, TSPYL1, TTC1, TTC14, TTC3, TTN, TUBA8, TUBB, TULP3, TULP4, TWF1, TXN, TXNIP, TXNL1, UACA, UAP1, UBA2, UBA52, UBB, UBE2D2, UBE2D3, UBE2K, UBE2Q1, UBP1, UBR4, UBTF, UBXN6, UCHL5, UGP2, UIMC1, UMOD, UNC13A, UNC13B, UNC5B, UQCRFS1, URGCP, USF2, USH1C, USO1, USP11, USP22, USP5, UTP14C, UTP3, UTRN, UVRAG, VAMP2, VAV2, VCL, VIM, VPS35, VPS39, VTI1A, VWF, WAC, WAPL, WDR33, WIPF1, WNK1, WNK4, WSB1, WWC1, XAB2, XDH, XPO6, XPOT, YME1L1, YTHDF2, YWHAE, YWHAG, YWHAQ, ZC3H13, ZCCHC14, ZCCHC2, ZDHHC8, ZFP36, ZFP36L2, ZMAT3, ZMYM4, ZMYM6, ZNF141, ZNF148, ZNF165, ZNF189, ZNF20, ZNF222, ZNF226, ZNF236, ZNF24, ZNF248, ZNF253, ZNF254, ZNF292, ZNF354C, ZNF395, ZNF398, ZNF423, ZNF506, ZNF526, ZNF532, ZNF593, ZNF622, ZPR1
